Paper: PMC7724474
Gene lists read by software from the paper's tables and supplementary files (Rummagene). Names were converted to human gene symbols, whatever the organism studied; row order is not kept.

Column: mmc6.xlsx-Sheet1-Unnamed_1
Caption: analysis database, which were upregulated in SET-OE ESCs, were reciprocally downregulated in SET-KO ESCs (**Table S5**)  Table S5. TCF3 ChEA Targets Differentially Expressed in SET Mutant ESCs, Related to Figure 4List of DEGs in SET-KO and SET-OE mutants with adjusted p < 0.05. Highlighted in red are genes that have a reciprocally differentially expressed in SET-KO and SET-OE ESCs
Genes (72): ABCC4 ACP6 BAHCC1 CBX7 CHCHD10 CHD2 CRIPTO CWF19L2 DENND2C DGKE DLC1 DNMT3A DPPA2 EED EIF4A2 ENPP3 FBLIM1 FBXO15 FGF4 FOXP1 FUBP3 FZD5 GBX2 GPA33 H2AX HCK HSPB1 IRF2BPL ITPK1 JAM2 JARID2 KDM3A KLF2 LACTB2 LAP3 LDLRAD3 LEF1 LRRC2 MCL1 MKRN1 MMP11 MSH6 MTSS1 NANOG NFIB NR0B1 PIPOX PRMT8 PTCH1 PURA RARG RBPJ REST RMND5B SET SLC25A36 SLC29A1 SOCS3 SOX2 SPP1 STMN2 TBL1XR1 TBX3 TCEA3 TCF15 TFCP2L1 UBR5 UBR7 UPP1 USP28 UTF1 ZFP36L1

Column: mmc6.xlsx-Sheet1-Unnamed_2
Genes (24): ALPL AMOTL2 ARID5B CAPZB CBX7 CCDC38 CDH1 DBF4 EIF4A2 FBXO15 FZD5 GID8 GLUD1 GPX4 LIMA1 MARCKS RPL21 RPS19 RPS23 SET SLC38A4 SPP1 TCEAL8 TFCP2L1

Column: mmc6.xlsx-Sheet1-Unnamed_3
Genes (17): BHLHE40 DDIT4 FYRD1 HIRIP3 IFITM1 IGF2BP2 KAT7 KLF2 NDUFS6 PHPT1 PTMA RFC5 RHOA SFRP1 UBALD2 UPP1 YWHAZ
